Paper: PMC11193261
Source: Rummagene, which extracts columns of genes from supplementary tables. Genes are given as human symbols even where the study used another organism, and not in the table's order.

Column: 12944_2024_2181_MOESM2_ESM.xlsx-Table_S6-Table_S6_Variance_explained_by_lipid_lowering_drug_target; 12944_2024_2181_MOESM2_ESM.xlsx-Table_S7-Table_S7_IVW-MR_association_between_pharmacological_targets_and_CHD
Genes (9): HMGCR PCSK9 LDLR CETP LPL NPC1L1 ANGPTL3 APOB APOC3

Column: 12944_2024_2181_MOESM2_ESM.xlsx-Table_S14-Table_S14_Association_of_genetically_proxied_lipid-lowering_drug_targets_with_risk_of_RA_using_primary_lipid_modifying_effect; 12944_2024_2181_MOESM2_ESM.xlsx-Table_S15-Table_S15_Association_of_genetically_proxied_lipid-lowering_drug_targets_with_risk_of_RA_using_alternative_lipid_modifying_effect; 12944_2024_2181_MOESM2_ESM.xlsx-Table_S16-Table_S16_Association_of_genetically_proxied_lipid-lowering_drug_targets_with_risk_of_SLE_using_primary_lipid_modifying_effect; 12944_2024_2181_MOESM2_ESM.xlsx-Table_S17-Table_S17_Association_of_genetically_proxied_lipid-lowering_drug_targets_with_risk_of_SLE_using_alternative_lipid_modifying_effect; 12944_2024_2181_MOESM2_ESM.xlsx-Table_S18-Table_S18_Association_of_genetically_proxied_lipid-lowering_drug_targets_with_risk_of_MS_using_primary_lipid_modifying_effect; and 6 more
Genes (8): APOC3 NPC1L1 PCSK9 LDLR CETP APOB LPL HMGCR

Column: 12944_2024_2181_MOESM2_ESM.xlsx-Table_S25-Unnamed_1
Genes (9): PCSK9 ABCG5 HMGCR LDLR APOB ABCG8 NPC1L1 CETP LPL

Column: 12944_2024_2181_MOESM2_ESM.xlsx-Table_S26-Unnamed_2
Genes (7): CETP HMGCR PCSK9 LPL APOB LDLR NPC1L1

Column: 12944_2024_2181_MOESM2_ESM.xlsx-Table_S29-Unnamed_1
Genes (14): LTA JAK3 CD86 JAK2 HRH1 TNF PTGS1 HRH3 HRH2 CD80 JAK1 TRPV1 IL17A PTGS2
